Paper: PMC7300395
Gene lists read by software from the paper's tables and supplementary files (Rummagene). Names were converted to human gene symbols, whatever the organism studied; row order is not kept.

Column: CAM4-9-4339-s004.xlsx-qPCR-mRNA
Caption: The relative qRT‐PCR results were provided in an additional file named as “Supplementary Table **S1**  Table S1  Click here for additional data file
Genes (129): NRP1 PRKACB ZNF236 E2F5 PDCD10 ACAP2 PDIK1L SULF1 API5 TAGLN2 MON2 GLCCI1 PIK3C2A MAP3K1 FN1 C1GALT1 KIF2A YWHAZ SLC44A1 ARF3 PHAX CLCN3 EFNB2 C2orf69 NFAT5 SLC39A10 PTPRG MMD CRIM1 ARHGEF18 RIMOC1 DAAM1 CD2AP GPD2 ADAR HELZ2 EML4 TPM3 ABCB7 VEZF1 HNRNPK AP1G1 NAMPT HNRNPA3 BAG4 HACE1 SLC25A36 SYT1 SH3BGRL3 DDX5 HSPD1 KTN1 SERP1 EIF4E FOXP1 HNRNPU CALM2 TTC7B SRSF1 SFRP1 WBP1L DHX15 GJA1 TNKS2 GCH1 HP1BP3 TWF1 PPP4R3B CLOCK CREM CAAP1 TMCC1 YWHAQ MAB21L1 RRBP1 POGK NFATC3 PICALM RSBN1L MATR3 PHF6 MECOM ABHD2 ANKIB1 CITED2 RNF138 UBE4A TGIF1 CNN3 SMIM14 BACH2 ZNF148 TBC1D15 BDNF ANXA4 THBS1 ANXA2 UST VAMP2 ATP6V1A ADPGK GOLPH3 MAP4K3 ARCN1 ZNF580 SPRED1 MSANTD2 FNDC3A CLTC NOTCH3 USP33 HACD3 LASP1 FZD7 MET HS3ST3B1 TPM4 PDGFA SRI TMSB4X LIN7C G6PD KCTD10 WDR6 CORO1C STC2 SRSF9 ZNF800 TGFBR3
